Gene lists read by software from the paper's tables and supplementary files (Rummagene). Names were converted to human gene symbols, whatever the organism studied; row order is not kept.

Genes (6): ITGA2 ITGB1 ITGA10 ITGA1 GAPDH ITGA11
Column: ijms-24-09110.nxml--Gene
Caption: manufacturer’s instructions. The gene-specific primers designed to amplify the target genes are provided in **Table 1**  Primer sequences used for qRT-PCR proceduresITGA1ReverseITGA2ITGA10ITGA11ITGB1GAPDH

Paper: PMC10252370
